Paper: PMC6288092
Source: Rummagene, which extracts columns of genes from supplementary tables. Genes are given as human symbols even where the study used another organism, and not in the table's order.

Column: 41598_2018_Article_35815.nxml--Gene_Expression_Analysis
Caption: next objective was to investigate the rationale behind the altered chemotherapeutic sensitivity in the DLD-**1**  Gene expression analysisGenesHCT116 3D/2DFCEMT markersSNAIL1SNAIL2CDH1CDH2Multipotency markersNANOGPOU5F1Cell stemness markersALCAMCEACAM5ALDH1A1LGR5DPP4CD24CD29CD44CD133
Genes (15): ALCAM ALDH1A1 CD24 CD44 CDH1 CDH2 CEACAM5 DPP4 ITGB1 LGR5 NANOG POU5F1 PROM1 SNAI1 SNAI2
